Paper: PMC12187014
Source: Rummagene, which extracts columns of genes from supplementary tables. Genes are given as human symbols even where the study used another organism, and not in the table's order.

Column: pcbi.1013165.s010.xlsx-A-Supporting_Table_1; pcbi.1013165.s010.xlsx-A-Unnamed_1
Genes (224): RIPK2 INPP1 ARID5A TRIM17 TMEM92 BTG2 PIK3IP1 TRIM25 SETDB2 NFKB1 SLC7A2 POU3F1 ARHGEF3 GRHL2 EGR1 DENND6B ABCB4 PTPN22 CSF2 HAP1 PARP14 RHBDF1 ELF1 GYPC GPR50 HOOK2 NEURL3 TANK RIN2 NOS2 POPDC2 PARP9 CYBC1 PLEKHA2 TRIM21 ASB5 MTMR7 TUT7 LRATD1 GEM MYCL SLC13A1 TFAP2B USP25 CTRL IER5 RASGEF1B TMC4 DTX3L CBX4 TLR2 PPIP5K1 SLC6A19 EGR4 KLF8 BID SPACA6 GCG SAG MSANTD1 TBK1 IFIH1 ZMYND15 KLKB1 CD74 TOR1AIP2 NOTCH1 TRAF2 GSDMD PLEKHF2 MXD1 HEATR9 RDH8 TRIM26 SOCS7 ARC TRPS1 C3orf38 DBX2 LGALS8 NR3C2 OVOL1 MEIOB CYP26C1 CNOT12 TOR3A KRT16 TOR1AIP1 MITD1 CXCL9 HDC RSBN1 IL36G SIGLEC1 ASAP3 PACSIN3 NTS IL18BP NFKBIE ITGB6 PTCRA TRPM1 TRIM10 MLKL IRF8 PHF21B LAG3 SAMD9L RAB19 IL15RA LGALS4 POLR2G NLRP3 AREL1 IFNB1 PIM1 TENT4A IFRD1 ENPP4 OR13J1 NUPR1 RAB8B TRA2A ABTB2 RSAD2 IL15 CLIC4 NUDT13 ARID4A H3C13 CYP26A1 PDE4A TTC39C BTBD8 KATNA1 ZNF382 SLC25A37 PCDH17 PTPRJ ARL4A DOK1 RNF225 CD274 TREX1 TRAFD1 MAP3K8 CXCL16 NOD1 NT5C3A APOBEC4 CCRL2 SLC7A14 NUB1 CGAS TAPBP TMEM266 PSMB10 CMPK2 ARHGAP45 SMCR8 MISP WNT11 CSRNP1 TMEM67 INSRR USF1 CD200 CNKSR1 DQX1 NRXN3 PARP11 TUT4 SLC9A5 GATA3 SDC4 GBP5 GJA4 CCDC88B WASHC4 EIF4E3 RNF213 GNA13 TRMT1L MARCHF5 HSH2D TRARG1 DUSP8 VPS54 KCNK4 SEC24B STXBP1 PSMB8 PRKCQ STX11 ZBTB5 KLHDC7A PAX5 PRKCD A3GALT2 PRKN TMEM132E FOS STAT2 MYO1A ZUP1 IKBKE RNF139 TACR2 AMPD1 CAMLG PERM1 CARMIL1 CALHM6 METAP1D SYVN1 RAD52 UPP1 NLRC5 BMP2 TMEM100 DIRAS2 DAXX UBA7 DLL1

Column: pcbi.1013165.s010.xlsx-B-Supporting_Table_1
Genes (164): IER3 BEST3 NRDE2 SMOX ANKRD12 EGFL8 PPP4R4 RNF207 IYD KLF6 B4GALNT2 TNFRSF9 TF KCNMB3 GNRH1 TICAM1 NR4A3 TRAPPC3L ICAM4 MST1 LYZ SYP OR1I1 CD180 ADORA2A GPRIN3 PAQR6 TNFSF14 CATSPERQ CCDC117 CD96 WTAP ATCAY CNKSR3 RCAN1 LAIR1 IL1A MAB21L3 IAPP C8orf34 CRYGS PRSS53 DSG3 CUL9 CROCC PMAIP1 REC8 LRRD1 ZGLP1 LENG8 CACNA1D IL19 CCDC78 MED13L ETS1 SEMA4D FRS3 RNF144B RRAD DUOX2 IL40 HNF1A CMYA5 PATL2 TNFRSF25 HLA-DOB SLC25A34 ADAP1 PCDHB1 CAMTA2 MTSS1 ICAM5 LRRC39 OR5A2 ZC3H8 CCL20 NFE2L3 CALML4 ZNF697 LTB4R2 ST8SIA1 PPP3CC RBFOX3 GIGYF1 WASHC1 KCNA1 SAPCD1 GPR82 GRHL1 TMEM213 SIX5 SYN3 MYH7B MORN3 CD70 TMEM45B NR1I3 OR52N1 HECW2 MAST1 SVOP KCNN2 PLEKHD1 PRLHR CHRNA10 PGCKA1 OSR2 KLHL21 SYNGAP1 ELMOD3 IL1B AGER DNAH1 CAPRIN2 CEP290 CLDN15 DNAAF1 FRMPD1 BRICD5 SNORC UBAP1L OAS3 SEC31B KCNMB1 SS18L1 GATD1 TAF1C CNTN2 MIPOL1 MAS1 RHCG SCART1 TSGA13 CYP21A2 MLXIPL DNHD1 SAMD12 KCTD19 C15orf40 LAT NPFFR1 CYP7A1 PANX1 OR11G2 MACC1 NFKBID ADAMTSL3 PDE6A KCNJ14 IRAK2 SLC23A3 MIOX OAS2 MOG SLC14A2 MAMDC4 GADD45A MUC20 ENGASE PGF GABRE CFAP57 DHRS2 REV3L

Column: pcbi.1013165.s010.xlsx-B-Unnamed_1
Genes (166): PATL2 CYP7A1 CYP21A2 CCDC78 CACNA1D SNORC OAS3 LRRD1 ICAM4 KLHL21 CMYA5 WASHC1 REV3L CRYGS BEST3 CUL9 IL1B DNHD1 ZC3H8 SLC14A2 CAMTA2 PRLHR ST8SIA1 IL40 MTSS1 IL19 MLXIPL ZNF697 B4GALNT2 PGCKA1 TSGA13 TF LRRC39 NFE2L3 MT-ND2 MED13L PPP3CC MST1 C8orf34 TICAM1 SCART1 SLC25A34 SAPCD1 DHRS2 TMEM45B TMEM213 MAS1 FRMPD1 DUOX2 ATCAY MYH7B LAT C15orf40 SMOX IYD GRHL1 TNFRSF25 REC8 BRICD5 KCNMB3 MIPOL1 ICAM5 MOG CEP290 ADORA2A SAMD12 CFAP57 FRS3 SLC23A3 OR52N1 RHCG CD70 CHRNA10 OR5A2 PRSS53 KCTD19 SIX5 AGER KCNMB1 CD180 SYNGAP1 NPFFR1 SS18L1 CALML4 IL1A PPP4R4 TNFRSF9 OSR2 WTAP ADAP1 PAQR6 GPRIN3 SEC31B SYP CATSPERQ CROCC OR11G2 KLF6 MACC1 LYZ PGF PLEKHD1 CNKSR3 GNRH1 LTB4R2 GPR82 RNF144B RNF207 EGFL8 UBAP1L ETS1 TAF1C NR4A3 ELMOD3 MORN3 MIOX LENG8 RCAN1 ADAMTSL3 LAIR1 HECW2 SEMA4D CLDN15 IRAK2 CCL20 KCNN2 CD96 MAST1 ENGASE ANKRD12 CNTN2 NFKBID MT-ND4 KCNJ14 CCDC117 MAMDC4 HLA-DOB PDE6A IER3 SVOP SYN3 DSG3 RBFOX3 GATD1 GIGYF1 OR1I1 PANX1 CAPRIN2 KCNA1 DNAH1 TNFSF14 OAS2 GABRE PMAIP1 TRAPPC3L MUC20 ZGLP1 NRDE2 PCDHB1 GADD45A NR1I3 RRAD IAPP HNF1A DNAAF1 MAB21L3

Column: pcbi.1013165.s010.xlsx-C-Supporting_Table_1
Genes (103): EXOC3L1 TEP1 HSF4 PKD1 KLF4 ADCY4 FAAH GCH1 SLC12A7 NRARP RNF122 SLC9A8 NUAK2 GABBR1 SLC41A2 METTL21A KAT2A DCUN1D2 TNFAIP2 RAB24 GABPB2 TBC1D32 CFAP74 ARK2C BHLHE22 ELOVL7 DUSP6 DYNC2I1 URGCP EME2 BAHCC1 DCLK3 MYH3 CFP LAT2 PLK2 AGRN CCDC157 C3 AVIL ACCS PTGS2 FAM76B MED9 CDH3 FBXL6 PML PLK3 USP49 NFAT5 ZSCAN12 BRD1 ING1 IFNGR2 C1orf198 ALDH1L1 SEMA6B KCP KLF3 RNPC3 NINJ1 TLCD2 ACAP3 TNPO2 CLCF1 SPATA2 TJAP1 MIDN PGGHG SLCO5A1 IRAK2 CACNA1I NAA40 TNFAIP8 EHD1 CCDC66 CACNG8 SAMD4A BIRC3 SAP25 DNAH3 TNFAIP6 FGF18 HAPLN4 EXD1 KCNN1 WNT7B GDF9 BDKRB2 CACNA1A FOSL2 RBM20 USP42 BMP7 TMEM88 KHDC4 CEBPD RCSD1 NR4A2 RAD9A RSPO3 NKTR UBN2

Column: pcbi.1013165.s010.xlsx-C-Unnamed_1
Genes (104): ING1 BAHCC1 BDKRB2 TNFAIP6 RNF122 KAT2A BHLHE22 SLC9A8 DNAH3 FAAH PTGS2 TEP1 RAD9A ELOVL7 PLK2 CCDC157 BIRC3 IRAK2 RAB24 AGRN NRARP KHDC4 FOSL2 HAPLN4 PKD1 CCDC66 CACNG8 ACCS RCSD1 GCH1 DYNC2I1 SAMD4A SEMA6B TNFAIP2 USP42 NR4A2 URGCP EXOC3L1 TNFAIP8 TNPO2 TMEM88 PGGHG KLF4 PML ARK2C CACNA1A NINJ1 C3 MED9 ZSCAN12 SAP25 FAM76B PLK3 DCUN1D2 RBM20 TBC1D32 CLCF1 KLF3 BRD1 FBXL6 CEBPD NKTR RSPO3 EXD1 NUAK2 DCLK3 EHD1 TJAP1 SLC12A7 WNT7B CACNA1I CDH3 ADCY4 BMP7 GDF9 SLC41A2 FGF18 METTL21A MYH3 GABPB2 KCNN1 NFAT5 HSF4 SPATA2 GABBR1 ALDH1L1 IFNGR2 NAA40 CFAP74 MIDN KCP RNPC3 C1orf198 ACAP3 CFP LAT2 SLCO5A1 EME2 TLCD2 MT-ND6 AVIL DUSP6 USP49 UBN2

Column: pcbi.1013165.s010.xlsx-D-Supporting_Table_1; pcbi.1013165.s010.xlsx-D-Unnamed_1
Genes (84): GRK3 ASB13 TENT5A PEG10 UNK CD40 HAS2 PHLDA1 TAF1A S100A2 PBX4 CCL5 IL18R1 PPM1K PARP10 RFFL MARCHF3 SLC25A22 MACIR CILP2 EPSTI1 DNAH10 NFATC2 CCDC88B USB1 BCL3 UAP1 FBXL12 IL13RA1 CDYL2 HNRNPH1 UBE2L6 HYCC1 CCDC25 ADAMTS4 LRCH1 ZC3H7A GADD45B STAT1 ADAR TCIRG1 C8orf33 BICD1 SNRNP48 IFI44 ITGA4 PLAGL1 SLC49A3 ARMC8 SLC2A6 ITPKA CCDC138 FHOD3 ACVR1C CLDN23 TMEM243 FNDC3A METTL25B KHNYN PCGF1 DAXX SLC15A3 UBASH3B TNIP1 ENDOD1 RND3 SFI1 MAPKAPK3 NAV3 CREM CASP7 TAF1D FAT4 SAP30 NAPB SHFL IL15 SLFN5 GEM CCDC169 GDNF NFKBIE ELL2 TNFRSF11B
